Paper: PMC12881442
Gene lists read by software from the paper's tables and supplementary files (Rummagene). Names were converted to human gene symbols, whatever the organism studied; row order is not kept.

Column: 41598_2025_Article_34936.nxml-Table_1-Secondary_Isoforms
Genes (6): CYP3A4 CYP2C9 CYP2C19 CYP2C8 CYP2B6 CYP2D6

Column: 41598_2025_Article_34936.nxml-Table_1-Secondary_Isoforms_1
Genes (5): CYP3A4 CYP2E1 CYP2C9 CYP2C19 CYP1A2
